Source: Rummagene, which extracts columns of genes from supplementary tables. Genes are given as human symbols even where the study used another organism, and not in the table's order.

Genes (6): EDN1 DNMT3B NOS3 DNMT3A GAPDH VEGFA
Column: Table_1.DOCX-0-Target_RNA
Caption: (GAPDH) was the internal control. The full list of primer sequences is shown in **Supplementary Table 1**  Click here for additional data file

Paper: PMC8761900
